Paper: PMC11618686 (part 9 of 12)
Source: Rummagene, which extracts columns of genes from supplementary tables. Genes are given as human symbols even where the study used another organism, and not in the table's order.

Column: 42003_2024_7289_MOESM4_ESM.xlsx-Fig_6d_5_xls-names
Genes (2189): ABCA13 ABHD2 ABHD3 ABHD5 ABI1 ABRACL ABTB1 ACAP1 ACAP2 ACOX1 ACSL1 ACSL4 ACTB ACTG1 ACTR1B ACTR3 ADAM15 ADAM8 ADAR ADD1 ADGRE2 ADGRE3 ADGRE5 ADGRG3 ADI1 ADIPOR1 ADIPOR2 ADISSP ADM ADSS2 AFF2 AFF4 AGFG1 AGL AGO4 AGPAT2 AGPS AGTPBP1 AHCTF1 AIF1 AIG1 AK2 AKAP13 AKAP17A AKAP9 AKIRIN1 AKIRIN2 AKNA ALAS1 ALDH1A2 ALDH2 ALDH3B1 ALOX5AP ALPK1 ALPL AMBRA1 AMPD2 AMPD3 ANAPC11 ANAPC15 ANAPC16 ANKRD12 ANKRD13A ANKRD13D ANKRD18A ANKRD22 ANKRD28 ANKRD36 ANKRD36B ANKRD36C ANKRD44 ANO10 ANP32A ANP32B ANP32E ANPEP ANXA1 ANXA3 ANXA4 ANXA5 ANXA6 AOAH AP1G2 AP1M1 AP1S2 AP2M1 AP2S1 AP3S1 AP5B1 APBB1IP APLP2 APMAP APOBEC3A APOBR APOL6 APP APPL1 APRT AQP9 ARAP1 ARAP2 ARB2A ARF1 ARF4 ARFGEF1 ARFIP1 ARG1 ARGLU1 ARHGAP15 ARHGAP24 ARHGAP25 ARHGAP26 ARHGAP27 ARHGAP30 ARHGAP4 ARHGAP9 ARHGEF2 ARHGEF40 ARID1A ARID4A ARID4B ARIH1 ARL6IP5 ARL6IP6 ARL8B ARLN ARMC8 ARMH1 ARPC4 ARPC5 ARRB2 ARRDC3 ASAH1 ASB8 ASH2L ATAD2B ATE1 ATF4 ATF6 ATG12 ATG16L2 ATG2A ATG3 ATOX1 ATP11A ATP1A1 ATP2A3 ATP2B1 ATP5F1A ATP5F1B ATP5F1C ATP5F1D ATP5F1E ATP5IF1 ATP5MC2 ATP5MC3 ATP5MF ATP5MG ATP5MJ ATP5MK ATP5PB ATP5PD ATP5PF ATP5PO ATP6AP2 ATP6V0B ATP6V0D1 ATP6V0E1 ATP6V1A ATP6V1B2 ATP8A1 ATP8B4 ATXN2L AZI2 AZIN1 AZU1 B2M B4GALT5 BABAM1 BACH1 BANF1 BARD1 BASP1 BAZ1A BAZ1B BAZ2A BBLN BCAP29 BCL2A1 BCL2L13 BCL2L15 BCL3 BCL6 BCLAF1 BDP1 BEST1 BID BIN2 BIN3 BLOC1S1 BLOC1S2 BLTP3B BNIP3L BOD1L1 BPI BRD2 BRI3 BSG BST1 BTF3 BTG1 BTG2 BTN2A1 BTN3A1 BTNL8 BUB3 BUD31 C11orf21 C11orf58 C14orf119 C15orf40 C16orf54 C19orf38 C1D C1RL C1orf162 C22orf39 C3AR1 C5AR1 C9orf72 C9orf78 CACUL1 CACYBP CALCOCO1 CALCOCO2 CALM1 CALM2 CALM3 CAMK1D CAMLG CAMP CANX CAPG CAPN7 CAPNS1 CAPZA1 CAPZA2 CAPZB CARD16 CARD8 CASC3 CASP1 CASP10 CASP4 CASP8 CASS4 CAST CAT CBX3 CCAR1 CCDC12 CCDC125 CCDC186 CCDC59 CCDC69 CCDC85B CCDC88A CCND2 CCND3 CCNDBP1 CCNG2 CCNK CCNL1 CCNY CCT4 CCT8 CCZ1 CD14 CD164 CD177 CD24 CD300A CD37 CD44 CD46 CD47 CD52 CD53 CD55 CD58 CD59 CD63 CD74 CD82 CD93 CDA CDC123 CDC27 CDC42EP3 CDC42SE1 CDC42SE2 CDC50A CDCA7L CDK11B CDK19 CDK2AP2 CDKN2D CEACAM1 CEACAM21 CEACAM3 CEACAM6 CEACAM8 CEBPA CEBPB CEBPD CEBPE CEBPZ CEBPZOS CELF2 CENPC CENPE CEP57 CEP63 CEP95 CERS6 CERT1 CFD CFL1 CFLAR CFP CHCHD2 CHCHD3 CHCHD5 CHD1 CHD2 CHD3 CHD7 CHD9 CHI3L1 CHIT1 CHMP1A CHMP1B CHMP2A CHMP4B CHMP5 CHST11 CHST15 CHSY1 CIAO2A CIB1 CIRSR CITED2 CITED4 CKAP2 CKAP4 CKLF CLC CLEC12A CLEC2B CLEC4D CLEC4E CLEC5A CLEC7A CLIC1 CLINT1 CLIP1 CLPTM1L CLTA CLTCL1 CMPK1 CMTM2 CNBP CNIH1 CNOT6 CNPY3 CNTRL COL17A1 COLGALT1 COMMD6 COP1 COPA COPS2 COPS5 COPS6 COPS9 COQ7 CORO2A CORO7 COTL1 COX17 COX20 COX4I1 COX5A COX6C COX7A2 COX7A2L COX7C COX8A COXFA4 CPD CPEB4 CPNE1 CPNE2 CPNE3 CPPED1 CPQ CPSF6 CPSF7 CR1 CREB5 CREBBP CREBRF CRISP3 CRISPLD2 CRTAP CS CSF2RA CSF2RB CSF3R CSGALNACT1 CSGALNACT2 CSK CSNK1D CSNK1G2 CSNK2B CSRNP1 CST3 CST7 CSTA CSTB CTBS CTDSP2 CTSD CTSS CUL3 CUTA CWC25 CWC27 CXCL16 CXCL8 CXCR1 CXCR2 CXCR4 CYB5R4 CYBB CYCS CYFIP2 CYP4F3 CYRIA CYRIB CYSTM1 CYTH1 CYTH4 CYTIP DAPK2 DAPP1 DARS1 DAZAP1 DAZAP2 DCAF10 DCAF7 DCP2 DCTN2 DDIT3 DDOST DDT DDX21 DDX24 DDX3X DDX42 DDX46 DDX5 DDX60L DECR1 DEDD2 DEF8 DEFA3 DEFA4 DEGS1 DEK DELE1 DENND3 DENND4A DENND5A DENR DGAT2 DGKD DGKZ DHFR DHRS7 DHRS9 DHX34 DHX36 DHX9 DIAPH1 DIAPH2 DICER1 DIP2A DLD DMXL2 DNAH10 DNAJA1 DNAJB1 DNAJB6 DNAJB9 DNAJC13 DNAJC21 DNAJC5 DNAJC7 DNAJC8 DNASE1 DNM2 DNMT1 DNTTIP1 DNTTIP2 DOCK11 DOCK5 DOCK8 DOK3 DOP1B DPEP2 DRAP1 DSTN DTX3L DUSP1 DUSP6 DUT DYNC1I2 DYNC1LI1 DYNLL1 DYNLRB1 DYNLT1 DYSF EAF2 EAPP ECE1 EDEM3 EDF1 EEA1 EEF1A1 EEF1B2 EEF2 EFHD2 EGLN1 EHBP1L1 EID1 EIF1 EIF1AX EIF1B EIF2A EIF2AK1 EIF2AK2 EIF2AK4 EIF2S2 EIF3A EIF3E EIF3F EIF3G EIF3H EIF3K EIF4B EIF4EBP2 EIF4G3 EIF5 EIF5B ELANE ELAVL1 ELF1 ELF2 ELL ELOVL5 EMB EML4 ENO1 ENPP4 ENY2 EP300 EPB41 EPHB1 EPS15L1 ERAP1 ERBIN ERG ERGIC1 ERGIC3 ERO1A ERP29 ESD ETF1 ETFB ETHE1 ETS1 ETS2 EVI2A EVI2B EXOC7 EZR FAF1 FAM107B FAM111A FAM120A FAM133B FAM204A FAM217B FAM219B FAM50A FAM53C FAM8A1 FAM91A1 FAR2 FAS FBL FBRS FBXL5 FBXO11 FBXO33 FBXO7 FBXO9 FBXW2 FBXW5 FBXW7 FCGR2A FCGR3A FCGR3B FCGRT FCHO2 FCN1 FES FEZ2 FFAR2 FGD3 FGD4 FGL2 FIBP FKBP1A FKBP3 FKBP8 FLII FLNA FLOT1 FLOT2 FLVCR1 FMNL1 FNBP1 FNDC3A FNDC3B FOLR3 FOS FOSL2 FOXN2 FOXN3 FOXO3 FPR1 FPR2 FRA10AC1 FRAT2 FRY FTH1 FTL FUBP1 FURIN FUT4 FYB1 FYRD1 G0S2 G6PD GAB2 GABARAPL1 GABBR1 GADD45A GADD45B GADD45GIP1 GAK GANAB GAPDH GAPT GATAD2A GBE1 GBP1 GBP2 GBP5 GCA GCC2 GCLM GCNT1 GDI2 GFI1 GGA3 GGTA1 GIMAP4 GK GLIPR1 GLIPR2 GLRX GLT1D1 GLUL GMFG GNA13 GNAI2 GNAI3 GNAQ GNB2 GNB4 GNG5 GNPTAB GOLGA2 GOLGA4 GOLM2 GOLPH3 GPAA1 GPBP1 GPCPD1 GPD2 GPI GPR160 GPR65 GPSM3 GPX1 GRAMD1A GRB2 GRN GSAP GSK3B GSN GSPT1 GSR GSTO1 GSTP1 GTF3A GTF3C6 GUSB GYG1 GYPC GYS1 H1-0 H1-10 H1-4 H2AC6 H2AZ1 H2AZ2 H3-3A H3-3B H3-5 H4C3 H6PD HADHA HAL HBA1 HBA2 HBB HBP1 HCAR2 HCAR3 HCK HCLS1 HCST HDAC2 HDGF HDLBP HEATR5B HEBP2 HECA HECTD1 HECW2 HERC5 HERPUD1 HEXA HGSNAT HIF1A HIF1AN HIGD2A HINT1 HIPK2 HK1 HK3 HLA-A HLA-B HLA-C HLA-DRA HLA-E HLA-F HM13 HMGA1 HMGB1 HMGB2 HMGN1 HMGN2 HNRNPA1 HNRNPA1L3 HNRNPA2B1 HNRNPA3 HNRNPAB HNRNPC HNRNPD HNRNPF HNRNPH1 HNRNPH2 HNRNPLL HNRNPM HNRNPR HP HP1BP3 HRH2 HSD17B10 HSD17B11 HSD17B12 HSDL2 HSH2D HSP90AA1 HSP90AB1 HSP90B1 HSPA1A HSPA5 HSPA6 HSPA8 HSPD1 HUWE1 HYCC2 IARS2 ICA1 ICAM1 ICAM3 ID2 IDH2 IDI1 IDS IER2 IER3 IER5 IFI16 IFI6 IFIH1 IFIT1 IFIT2 IFIT3 IFITM1 IFITM2 IFITM3 IFNAR1 IFNGR1 IFNGR2 IFRD1 IFT20 IGBP1 IGF2R IGSF6 IK IKBIP IKZF1 IL13RA1 IL16 IL17RA IL18 IL1B IL1R2 IL1RAP IL1RN IL6R ILF2 ILF3 IMPDH1 INHBA INPP5D INTS11 IPCEF1 IPMK IPO8 IQGAP1 IQSEC1 IRAG2 IRF1 IRF2 IRF2BP2 IRF7 IRS2 ISCU ISG15 ISG20 ITGAL ITGAM ITGAX ITM2B ITPK1 ITPRIP ITSN2 IVNS1ABP JAK1 JAK2 JAK3 JAML JARID2 JDP2 JMJD1C JMJD6 JPT1 JUN JUNB JUND KAT6A KATNBL1 KCNE3 KCNJ15 KDELR1 KDM2A KDM4B KDM5A KDM6B KHSRP KIAA0040 KIAA0232 KIF13A KIF22 KIF5B KLF2 KLF3 KLF5 KLF6 KLHL36 KMT2A KMT2C KMT2E KMT5A KPNA4 KPNB1 KRAS KRT23 KTN1 LAIR1 LAMP2 LAMTOR1 LAMTOR4 LAPTM4A LAPTM5 LARP1 LARP4B LAT2 LCN2 LCP1 LCP2 LDHA LEMD3 LEPROT LGALS1 LGALS3 LGALS9 LGALSL LILRA2 LILRA5 LILRB2 LILRB3 LIMD2 LIMK2 LIMS1 LITAF LMBRD1 LMNB1 LNPEP LNPK LONP2 LPAR2 LPIN2 LRG1 LRP10 LRRC25 LRRC4 LRRFIP1 LRRFIP2 LRRK2 LSM3 LSM7 LSP1 LST1 LTA4H LTB LTB4R LTF LUC7L3 LY6E LY96 LYL1 LYN LYPLA1 LYST LYZ M6PR MACF1 MACROH2A1 MAFG MAGOH MAN1A2 MAP1LC3B MAP1LC3B2 MAP2K1 MAP2K3 MAP2K4 MAP3K1 MAP3K11 MAP3K2 MAP3K3 MAP3K5 MAP4K4 MAP7D1 MAPK1 MAPK3 MAPKAPK3 MARCKS MARF1 MARK2 MARK3 MAST3 MAT2B MAVS MBD4 MBD6 MBOAT2 MBOAT7 MBP MCEMP1 MCL1 MCTP2 MCU MED13 MED25 MEF2D MEFV MEGF9 METAP2 METTL3 METTL9 MGAM MGAT4A MGLL MGST1 MIA2 MIA3 MICAL1 MICOS10 MIDN MIIP MIMS2 MINDY2 MIS18BP1 MKI67 MKLN1 MKNK1 MKNK2 MKRN1 MLF2 MME MMP25 MMP8 MMP9 MNDA MOB1A MOB3A MORF4L2 MPC2 MPG MPP1 MPP7 MPPE1 MPST MPZL1 MRPL20 MRPL23 MRPL51 MRPL52 MRPL57 MRPS5 MRTFA MS4A3 MSH3 MSL1 MSN MSRA MSRB3 MT-ATP6 MT-ATP8 MT-CO1 MT-CO2 MT-CO3 MT-CYB MT-ND1 MT-ND2 MT-ND3 MT-ND4 MT-ND5 MTCH2 MTDH MTF1 MTF2 MTMR3 MUS81 MVP MX1 MX2 MXD1 MYADM MYB MYCBP MYD88 MYDGF MYH9 MYL12A MYL6 MYLIP MYO15B MYO1F MYO1G MYO9B MZT2A MZT2B N4BP1 NAA38 NABP1 NACA NADK NADSYN1 NAGK NAMPT NAP1L1 NAP1L4 NAPA NAPRT NARF NARS1 NBEAL1 NBN NBR1 NCAPD2 NCBP3 NCF1 NCF2 NCKAP1L NCOA1 NCOA2 NCOA4 NCOA7 NCOR1 NDE1 NDEL1 NDUFA1 NDUFA10 NDUFA11 NDUFA12 NDUFA13 NDUFA3 NDUFAB1 NDUFAF6 NDUFB10 NDUFB11 NDUFB2 NDUFB4 NDUFB5 NDUFB6 NDUFB7 NDUFB8 NDUFB9 NDUFC1 NDUFS5 NDUFS6 NDUFS8 NDUFV3 NEDD8 NEDD9 NFAM1 NFATC2IP NFE2 NFE2L2 NFIL3 NFKB2 NFKBIA NFKBID NFKBIZ NHERF1 NHSL2 NIBAN1 NIN NINJ1 NIPBL NKG7 NKIRAS2 NKTR NLRC4 NLRC5 NLRP1 NMI NMT1 NOL7 NOL8 NOP10 NOP53 NOP56 NOTCH1 NOTCH2 NPC2 NPEPPS NPL NPM1 NR1H2 NR3C1 NRAS NRBF2 NRDC NRIP1 NSA2 NSD3 NSFL1C NSUN5 NT5C2 NT5C3A NTNG2 NUAK2 NUB1 NUCB2 NUCKS1 NUCLEOLIN NUDT3 NUDT4 NUFIP2 NUMA1 NUMB NUP214 NUP98 NXPE3 OAZ1 OAZ2 OCIAD1 OFD1 OGA OGFRL1 OGT OLFM4 OLR1 OOEP ORAI1 ORM1 ORMDL2 OS9 OSBPL11 OSBPL2 OSBPL8 OSCAR OSER1 OSM OST4 OSTC OTUB1 OTUD5 OTULINL OXA1L P2RY13 P4HB PA2G4 PABPC1 PABPC4 PABPN1 PACS1 PACSIN2 PADI4 PAFAH1B1 PAG1 PAIP2 PAK1 PAK2 PARK7 PARP14 PARP4 PARP8 PARP9 PAXBP1 PAXX PBRM1 PBX2 PBXIP1 PCBP1 PCBP2 PCGF3 PCM1 PCMT1 PCMTD1 PCNA PCNX1 PDCD4 PDCD6IP PDE3B PDE4B PDE4D PDHA1 PDLIM7 PDS5A PDS5B PDXDC1 PDXK PDZD8 PECAM1 PEF1 PELI1 PELI2 PFDN4 PFDN5 PFKFB3 PFN1 PGD PGGHG PGLYRP1 PGM1 PGM2 PGP PGS1 PHACTR1 PHACTR2 PHB2 PHC2 PHF1 PHF12 PHF20L1 PHF21A PHF3 PHKB PHOSPHO1 PHYKPL PIAS1 PICALM PIGBOS1 PIGS PIGT PIGX PIK3AP1 PIK3CB PIK3CD PIK3R1 PIK3R5 PILRA PIM2 PIM3 PIP4P2 PISD PITPNA PIWIL4 PKM PKN1 PKN2 PLAC8 PLAUR PLBD1 PLCG2 PLD1 PLEC PLEK PLEKHA2 PLEKHO1 PLIN3 PLK3 PLP2 PLPPR2 PLXDC2 PLXNC1 PMAIP1 PNN PNPLA2 PNPLA8 PNRC1 POGK POLE POLE4 POLK POLR1D POLR2A POLR2G POLR2L POLR3GL POMP PPCDC PPHLN1 PPIA PPIG PPIP5K2 PPM1B PPM1F PPP1CA PPP1R15A PPP1R15B PPP1R18 PPP1R2 PPP1R3B PPP2R2A PPP4C PPP4R1 PPP4R2 PPP6C PPT1 PRAM1 PRCP PRDX3 PRDX5 PRELID1 PREX1 PRKAA1 PRKACA PRKAR1A PRKCB PRKD2 PRMT2 PRMT2IP PROK2 PRP4K PRPF38B PRPSAP1 PSEN1 PSMA7 PSMB3 PSMB7 PSMB8 PSMB9 PSMC5 PSMD4 PSMD6 PSME1 PSME2 PSME3IP1 PSTPIP1 PSTPIP2 PTAFR PTBP1 PTCD3 PTDSS1 PTEN PTGER2 PTGES3 PTGS2 PTK2B PTMA PTP4A1 PTP4A2 PTPN1 PTPN12 PTPN18 PTPN22 PTPN7 PTPRC PTPRE PTPRJ PTTG1IP PTX3 PUM2 PXK PXN PYCARD PYURF QKI QPCT QSOX1 R3HDM4 RAB11A RAB11FIP1 RAB11FIP2 RAB13 RAB14 RAB1A RAB27A RAB29 RAB2A RAB31 RAB32 RAB44 RAB5A RAB5IF RAB7A RAB8A RAB8B RABAC1 RABGAP1L RABL6 RAC1 RAC2 RACK1 RAD21 RAD23A RAD23B RAE1 RAF1 RALB RALBP1 RAN RANBP2 RAP1A RAP1B RAPGEF2 RARA RASA1 RASA2 RASAL3 RASGRP2 RASGRP4 RASSF2 RASSF3 RASSF5 RB1 RB1CC1 RBBP4 RBBP6 RBCK1 RBIS RBM17 RBM22 RBM23 RBM26 RBM3 RBM38 RBM39 RBM47 RBM6 RBMS1 RBMX RBP7 RBX1 RC3H1 RCOR1 REL RELT RERE RESF1 RETN RETREG2 RFC1 RFLNB RGCC RGL2 RGL4 RGS18 RGS2 RHBDF2 RHOB RHOG RICTOR RIF1 RIGI RILPL2 RIOK3 RIPOR2 RIT1 RLF RLIM RMDN1 RMND5A RNASE2 RNASE3 RNASEH2B RNASEH2C RNASET2 RNF10 RNF11 RNF114 RNF13 RNF130 RNF141 RNF149 RNF166 RNF19B RNF213 RNF24 RNF44 RNH1 RO60 ROGDI ROMO1 RPA1 RPA3 RPIA RPL10 RPL10A RPL11 RPL12 RPL13 RPL13A RPL14 RPL15 RPL18 RPL18A RPL19 RPL21 RPL22 RPL23 RPL23A RPL24 RPL26 RPL27 RPL27A RPL28 RPL29 RPL3 RPL30 RPL31 RPL32 RPL34 RPL35 RPL35A RPL36 RPL37 RPL37A RPL38 RPL39 RPL4 RPL5 RPL6 RPL7 RPL7A RPL8 RPL9 RPLP0 RPLP1 RPLP2 RPN2 RPS10 RPS11 RPS12 RPS13 RPS14 RPS15 RPS15A RPS16 RPS18 RPS19 RPS2 RPS20 RPS21 RPS23 RPS24 RPS25 RPS26 RPS27 RPS27A RPS27L RPS28 RPS29 RPS3 RPS3A RPS4X RPS5 RPS6 RPS6KA1 RPS6KA3 RPS6KA5 RPS7 RPS8 RPS9 RPSA RRAGD RSBN1L RSL1D1 RSL24D1 RSRC2 RSU1 RTF1 RTN4 RTRAF RUBCNL RUNX1 RWDD1 RXRA RYBP S100A10 S100A11 S100A12 S100A4 S100A8 S100A9 S100P SAMD9 SAMD9L SAMSN1 SAP30BP SARAF SASH3 SAT1 SBDS SBF2 SBNO2 SCAND1 SCD SCLT1 SCN9A SCP2 SCPEP1 SDCBP SDHAF2 SEC11A SEC14L1 SEC16A SEC24C SEC61A1 SEC61B SEC61G SEC62 SEC63 SECTM1 SELENOF SELENOK SELL SELPLG SEM1 SEMA4D SENP6 SEPHS2 SEPTIN7 SERBP1 SERF2 SERINC1 SERPINA1 SERPINB1 SERPINB10 SERPINB6 SESN3 SET SETX SF3A1 SF3A2 SF3A3 SF3B1 SFPQ SFT2D2 SGK1 SGK3 SH2D3C SH3BGRL SH3BGRL3 SH3BP2 SH3BP5 SH3GLB1 SH3KBP1 SHISA5 SHKBP1 SHOC2 SIPA1L1 SIRPA SIRPB1 SKA2 SKAP2 SKIL SLA SLC11A1 SLC12A6 SLC12A9 SLC15A3 SLC15A4 SLC19A1 SLC25A24 SLC25A3 SLC25A37 SLC25A40 SLC25A46 SLC25A6 SLC2A3 SLC2A5 SLC31A1 SLC36A4 SLC40A1 SLC43A2 SLC44A2 SLC45A4 SLC4A1AP SLC4A2 SLC6A6 SLC75A1 SLCO3A1 SLFN13 SLIRP SLPI SLTM SLU7 SMAP1 SMAP2 SMC1A SMC3 SMC4 SMC5 SMCHD1 SMDT1 SMG7 SNAP23 SND1 SNF8 SNN SNRK SNRNP27 SNRPB SNRPC SNRPD1 SNRPD2 SNRPD3 SNRPE SNRPF SNRPG SNX10 SNX14 SNX17 SNX18 SNX3 SNX6 SOCS3 SOD2 SORL1 SORT1 SP1 SP100 SP110 SP3 SPAG9 SPCS3 SPG21 SPI1 SPINT2 SPN SPTBN1 SPTY2D1 SQSTM1 SRA1 SREK1 SREK1IP1 SRGN SRP19 SRP72 SRP9 SRPK2 SRRM2 SRSF1 SRSF10 SRSF11 SRSF2 SRSF3 SRSF4 SRSF5 SRSF6 SRSF7 SSB SSBP1 SSH2 SSR3 SSR4 ST13 ST8SIA4 STAMBP STAT1 STAT2 STAT5B STAT6 STAU1 STAU2 STEAP4 STING1 STK10 STK17A STK17B STK24 STK38 STK4 STK40 STMP1 STOM STT3B STX10 STX11 STX3 STXBP5 SUB1 SUCLG1 SUGP2 SULF2 SULT1A1 SUMO1 SUMO2 SUMO3 SUN2 SUPT20H SUPT4H1 SUPT5H SURF4 SUSD3 SUSD6 SUZ12 SVIP SYAP1 SYF2 SYNCRIP SYNE1 SYNGR1 SYNGR2 SYPL1 SYTL1 TAB2 TACC1 TACC3 TADA3 TAF12 TAF1D TAF7 TAGAP TAGLN2 TALDO1 TANK TAOK3 TAP1 TAPBP TASOR TAX1BP1 TBC1D1 TBC1D14 TBC1D2B TBCA TBL1X TBXAS1 TCIRG1 TCN1 TDP2 TECPR2 TECR TENT5A TERF1 TERF2IP TESC TET2 TFDP1 TFDP2 TFE3 TFEC TFF3 TGFB1 TGFBR1 TGFBR2 THEMIS2 THOC2 THOC7 THRAP3 TIA1 TIMP1 TIMP2 TKT TLE3 TLE4 TLN1 TLR1 TLR2 TLR4 TLR8 TMBIM6 TMC8 TMCC1 TMCC3 TMCO1 TMED4 TMEM123 TMEM127 TMEM131 TMEM131L TMEM140 TMEM14B TMEM154 TMEM160 TMEM167B TMEM170B TMEM183A TMEM205 TMEM258 TMEM50A TMEM59 TMEM63A TMEM71 TMEM87A TMF1 TMOD3 TMPO TMSB10 TMSB4X TMX1 TMX4 TNFAIP2 TNFAIP3 TNFAIP6 TNFAIP8 TNFRSF10C TNFRSF14 TNFRSF1A TNFRSF1B TNFSF10 TNFSF13B TNIP1 TNPO1 TNPO3 TNRC6A TNRC6B TOB1 TOM1 TOMM20 TOMM7 TOP1 TOP2B TOPBP1 TOPORS TOR1AIP1 TP53I11 TPI1 TPM1 TPM4 TPP1 TPR TPT1 TRA2A TRA2B TRABD TRAM1 TRANK1 TRAPPC1 TRAPPC6A TREM1 TRIB1 TRIM22 TRIM25 TRIM28 TRIM38 TRIM52 TRIM8 TRIQK TRMT112 TRMT6 TRPC4AP TRPM2 TSC22D3 TSC22D4 TSEN34 TSG101 TSPAN2 TSPAN32 TSPO TSPYL1 TTC14 TTC17 TTC3 TUBA1A TUBA1B TUBA1C TUBA4A TUBB TUT4 TUT7 TXN TXN2 TXNIP TYK2 TYMP TYROBP TZMP1 U2SURP UBA52 UBALD2 UBC UBE2B UBE2D1 UBE2D2 UBE2D3 UBE2G2 UBE2J1 UBE2L3 UBE2L6 UBE2R2 UBE3C UBN1 UBQLN1 UBR2 UBXN2B UFC1 UFM1 UGCG UGP2 UHMK1 UHRF2 UIMC1 ULK1 UPF2 UPF3A UQCR10 UQCR11 UQCRB UQCRC1 UQCRFS1 UQCRH USB1 USP1 USP10 USP15 USP25 USP3 USP32 USP4 USP47 UTP11 UXT VAMP7 VAMP8 VAPA VASP VAT1 VCAN VCL VCP VDAC1 VEGFA VIM VMA21 VMP1 VNN2 VPS13A VPS13C VPS26B VPS28 VPS29 VPS54 VRK1 VSIR VSTM1 VTI1B WAC WAS WASHC1 WASHC2A WBP11 WBP2 WBP4 WDFY3 WDR1 WDR26 WDR83OS WIPF1 WIPI1 WLS WNK1 WRAP73 WSB1 WSB2 WWC3 XAF1 XBP1 XKR8 XPO1 XPO6 XRCC5 XRN2 YBX1 YIPF3 YLPM1 YME1L1 YPEL3 YPEL5 YTHDC1 YTHDF3 YWHAB YWHAH ZBTB20 ZC3H6 ZC3HAV1 ZCCHC2 ZCRB1 ZDHHC17 ZDHHC18 ZDHHC2 ZDHHC3 ZFAND3 ZFP36 ZFP36L1 ZFP36L2 ZKSCAN1 ZMAT2 ZMIZ1 ZMYND8 ZNF148 ZNF207 ZNF217 ZNF267 ZNF280D ZNF467 ZNF516 ZNF518A ZNF655 ZNF706 ZNF770 ZNFX1 ZRANB2 ZRSR2 ZYX

Column: 42003_2024_7289_MOESM4_ESM.xlsx-Fig_7g_xls-gene_id
Genes (1530): AASDHPPT ABHD14B ABHD17A ABRACL ABTB1 ACAA1 ACSL4 ACTB ACTG1 ACTR2 ACTR3 ADA2 ADAM8 ADAR ADD3 ADGRE3 ADIPOR1 ADISSP ADM ADSS2 AFTPH AHNAK AHR AIM2 AKAP13 AKAP17A AKAP19 AKAP9 AKT1 ALDH2 ALOX5 ALOX5AP AMBRA1 AMD1 AMMECR1 AMPD2 ANKLE2 ANKRD12 ANKRD13D ANKRD22 ANKRD49 ANTKMT ANXA1 ANXA11 ANXA5 AP1M1 AP1S2 AP2M1 AP3S1 AP5B1 APAF1 APBB1IP APC APOBEC3A APOBEC3C APOBEC3G APOL1 APOL2 APOL3 APOL4 APOL6 ARB2A ARCN1 ARF1 ARF3 ARF5 ARF6 ARGLU1 ARHGAP15 ARHGAP4 ARHGAP45 ARHGDIA ARHGDIB ARL11 ARL2 ARL4A ARL4C ARL6IP1 ARL8A ARLN ARMC9 ARMH1 ARPC1A ARPC3 ARPC4 ARPC5L ARRB2 ARRDC1 ARRDC2 ASAH1 ASCC2 ASL ASNSD1 ATF4 ATF7 ATG16L2 ATG7 ATM ATOX1 ATP5F1E ATP5MC3 ATP5ME ATP5MF ATP5MG ATP5PD ATP5PO ATP6V0B ATP6V0E1 ATP6V1A ATP6V1B2 ATP6V1D ATP6V1E1 ATRX ATXN2L AURKAIP1 B4GALT5 BABAM1 BACH1 BAIAP2L1 BASP1 BAX BAZ1A BCAP29 BCAP31 BCAS3 BCL2L14 BCL3 BCL7C BEND6 BEST1 BHLHE40 BLOC1S1 BLOC1S6 BLTP1 BLTP3B BLVRB BMX BNIP2 BORCS7 BORCS8 BPTF BRD2 BRD4 BRI3 BRI3BP BRK1 BSG BST2 BTF3L4 BTG1 BTN3A1 BTN3A2 C11orf58 C14orf119 C19orf53 C1GALT1 C1QBP C3AR1 C5AR1 C9orf72 C9orf78 CA5B CALHM6 CALM2 CALR CAMK1 CAMLG CAPZA1 CAPZB CARD19 CARD6 CARS1 CASP1 CASP8AP2 CBR1 CBX4 CCDC124 CCDC59 CCDC85B CCDC88A CCDC88C CCL3L1 CCL3L3 CCL5 CCM2 CCPG1 CCR1 CCR2 CCT5 CD14 CD163 CD180 CD2AP CD302 CD38 CD48 CD52 CD53 CD58 CD63 CD68 CD74 CD79B CD81 CD83 CD84 CD93 CD99 CDC37 CDC42 CDC42EP2 CDC42EP3 CDK2AP1 CDKN1A CDKN1C CDKN2D CEBPB CEBPD CEMIP2 CEP85L CERT1 CES2 CFP CGAS CHCHD1 CHCHD2 CHCHD3 CHCHD7 CHD4 CHMP1A CHMP1B CHMP5 CHORDC1 CHST15 CHTF8 CHURC1 CIAO2A CIAO2B CIRBP CITED4 CKAP2 CKLF CLASRP CLDND1 CLEC12A CLEC2D CLN5 CLTA CLTC CLVS1 CMC2 CMTM3 CNDP2 CNOT1 CNPY2 CNTRL COA3 COA6 COA8 COMMD3 COMMD6 COMMD7 COP1 COPB1 COPB2 COPE COPS5 COPS6 COPS9 COPZ1 CORO1A CORO7 COTL1 COX14 COX15 COX17 COX5A COX6A1 COX7B COX7C COX8A CPSF2 CPVL CREB1 CRIPT CRLS1 CROCC CRTAP CRTC3 CRYBG1 CRYBG3 CRYZL1 CSF3R CSKMT CSNK1A1 CSNK2B CSRNP1 CST3 CSTA CSTB CTBP1 CTBS CTDNEP1 CTNND1 CTSD CUL1 CX3CR1 CXCL10 CXCL16 CXCL8 CYB561D2 CYBB CYBC1 CYC1 CYCS CYP1B1 CYRIA CZIB DAD1 DAPP1 DARS1 DAZAP2 DBI DCAF11 DCAF12 DCAF7 DCTN1 DDA1 DDIT3 DDIT4 DDT DDX17 DDX21 DDX23 DDX39B DDX3Y DDX46 DDX5 DDX60 DDX60L DECR1 DEDD2 DELE1 DENND10 DGCR6L DHPS DHRS4L2 DHRS7 DHX36 DHX9 DICER1 DIPK2A DMAC2L DMXL2 DNAAF9 DNAJA1 DNAJB6 DNAJC13 DNAJC15 DNM2 DOCK8 DOK2 DOP1B DPP7 DPY30 DPYSL2 DRAP1 DSE DTWD1 DTX3L DUSP1 DUSP2 DUSP6 DYNC1H1 DYNLL1 DYNLRB1 DYNLT1 ECHDC1 EDEM3 EDF1 EEA1 EEF1B2 EEF1D EEF1E1 EEF2 EFCAB10 EFCAB3 EFHD2 EGLN1 EGR1 EHBP1L1 EIF1 EIF3A EIF3B EIF4E3 EIF4EBP1 EIF5A EIF5B EIF6 ELF2 ELK3 ELOB ELOC EMP3 ENTPD1 ENY2 EP300 EPRS1 EPSTI1 ERAP2 ERCC1 ERGIC1 ESD ESRRA EVI2A EXOC1 EXOSC3 EXOSC6 F8A1 FABP5 FAM174C FAM32A FAR1 FBXL15 FBXW5 FBXW7 FCER1G FCGR1A FCGR2A FCGR2C FCGR3A FCGRT FGL2 FIP1L1 FKBP15 FKBP1A FKBP2 FKBP8 FLII FLNA FLOT1 FLOT2 FMNL1 FNIP1 FOLR3 FOS FOSB FPR2 FRAT2 FSAF1 FTH1 FTL FUT4 FXYD5 FYB1 G0S2 GAB2 GABARAP GABARAPL2 GADD45B GALNT1 GAPT GAREM1 GAS7 GASK1B GATAD1 GBP1 GBP2 GBP3 GBP4 GBP5 GCA GCDH GCH1 GDI2 GEMIN7 GET3 GGTA1 GIGYF2 GIMAP1 GIMAP2 GIMAP4 GIMAP6 GIMAP7 GIMAP8 GLIPR1 GLRX GLUL GM2A GNAI2 GNAS GNB1 GNB2 GNG5 GNS GOSR2 GPI GPN3 GPR65 GPX1 GRB14 GRINA GRN GSK3A GSTO1 GSTP1 GTF2H5 H1-0 H1-10 H1-2 H1-3 H1-4 H2AC20 H2AC6 H2AJ H2AZ1 H2AZ2 H3-3A H3-3B H3-5 H4C3 HBA2 HBB HBEGF HBP1 HCLS1 HCST HERC3 HERPUD1 HES1 HES4 HEXA HEXD HIGD1A HIGD2A HINT2 HK3 HLA-A HLA-B HLA-DMA HLA-DPA1 HLA-DQA1 HLA-DQA2 HLA-DQB1 HLA-DRA HLA-DRB1 HLA-DRB5 HLA-E HMG20B HMGB1 HMGB2 HMGN2 HMGN4 HNRNPA0 HNRNPA1 HNRNPA1L3 HNRNPA3 HNRNPAB HNRNPDL HNRNPF HNRNPM HNRNPUL2 HOOK2 HOOK3 HSD17B11 HSP90AA1 HSP90AB1 HSPA1A HSPA4 HSPA5 HSPA6 HSPA8 HSPB1 HSPD1 HSPE1 HSPH1 ICAM3 ID1 ID2 IDH1 IDH3B IDS IER2 IER3IP1 IER5 IFI16 IFI27L2 IFI30 IFI35 IFI44 IFI44L IFI6 IFIH1 IFIT1 IFIT2 IFIT3 IFITM3 IFNAR1 IFNAR2 IGSF6 IL17RA IL1B IL1RN IL2RG IL6R IL6ST ILRUN IMPDH1 ING1 IPCEF1 IPO7 IQGAP1 IRAK4 IRF1 IRF2 IRF2BP2 IRS2 ISY1 ITGA4 ITGB2 ITPR2 ITPRID2 ITPRIPL2 JAK2 JCHAIN JDP2 JTB JUN JUNB JUND KARS1 KCNAB2 KCNE3 KCNJ2 KCNMB3 KCTD12 KDELR2 KDM5B KIAA0040 KIAA2013 KLF10 KLF11 KLF13 KLF3 KLF4 KLF6 KLF9 KMT2A KMT2C KPNA6 KPNB1 KRIT1 KXD1 LAIR1 LAMTOR1 LAMTOR3 LAP3 LAPTM5 LARP7 LARS1 LCP1 LDHB LEPROT LFNG LGALS3 LGALS8 LGALS9 LIMD2 LIMK2 LIN7C LIPA LMAN2 LMNB1 LNPEP LPAR6 LRPAP1 LRRC28 LRRC57 LRRC8C LRRK2 LSAMP LSM6 LSM7 LSP1 LTA4H LTAP1 LTN1 LTV1 LUC7L3 LY75 LY96 LYSET LYSMD2 LYST LYZ MACF1 MACROH2A1 MAMDC2 MANBA MAP1LC3B2 MAP3K3 MAP3K7CL MAP3K8 MAP7D1 MAPK1IP1L MARCHF1 MARCHF2 MARCHF6 MARCHF7 MARS1 MAT2A MAT2B MAZ MBP MCEMP1 MCL1 MCMBP MCUB MDH1 ME2 MECOM MED15 MED30 MEF2D METRNL METTL23 MGAT4A MGST2 MIA2 MICOS10 MICOS13 MICU1 MIDN MIF MITD1 MKLN1 MKRN1 MMP24OS MMP25 MNDA MOB1A MON1B MORC3 MORF4L2 MOSPD2 MPEG1 MRFAP1 MRM2 MRPL12 MRPL18 MRPL20 MRPL33 MRPL43 MRPL51 MRPL52 MRPL55 MRPS18C MRPS6 MRTFA MS4A6A MS4A7 MSL3 MSN MSRB1 MT-ATP6 MT-ATP8 MT-CO1 MT-CO2 MT-CO3 MT-CYB MT-ND1 MT-ND2 MT-ND4 MT-ND4L MT1X MT2A MTARC1 MTHFD2 MTLN MTMR14 MTPN MXD1 MXD4 MYADM MYCBP MYCBP2 MYL12B MYO1F MYOF N4BP2L2 NAA10 NAA60 NAAA NABP1 NACA NACA2 NAGK NAMPT NAP1L1 NAPA NAPEPLD NAPRT NARS1 NASP NBEAL1 NBPF19 NBR1 NCBP2AS2 NCF1 NCF4 NCKAP1L NCOA4 NCOA7 NCOR1 NCOR2 NDUFA11 NDUFA13 NDUFA9 NDUFAB1 NDUFB1 NDUFB10 NDUFB3 NDUFB8 NDUFC2 NDUFS6 NDUFV1 NECAP1 NEDD8 NEDD9 NEK10 NEXN NFE2 NFIL3 NFKBIA NHERF1 NIBAN1 NIFK NINJ1 NIPBL NIPSNAP2 NME1 NMI NOL8 NOP53 NR1H2 NR4A1 NR4A2 NRBF2 NRG1 NRGN NRIP1 NRROS NSA2 NSMCE3 NUAK2 NUB1 NUDC NUP214 NUP42 NUP58 NUP62 NXT1 OAS1 OAS2 OAZ1 OGA OGFRL1 OLIG1 OOEP ORAI1 ORAI3 ORMDL2 OSBPL11 OSCAR OSER1 OSGIN2 OTUD1 OTULINL P2RX1 P2RX7 P2RY13 PA2G4 PABPC3 PACS1 PAIP2 PAK1 PAK2 PAN3 PANK2 PARL PARP14 PARP4 PARP9 PCBP1 PCBP2 PCIF1 PCOLCE2 PCYT1A PDCD10 PDCD6 PDCD6IP PDE4B PDLIM2 PELI1 PER1 PET100 PFKFB3 PFN1 PGAM1 PGP PHACTR2 PHF3 PHPT1 PHYKPL PID1 PIGBOS1 PIGS PIK3AP1 PILRA PIM3 PITPNC1 PKM PLAAT3 PLAAT4 PLAC8 PLAUR PLD4 PLEK PLEKHA2 PLEKHA7 PLEKHO2 PLIN2 PLK3 PLXND1 PMF1 PNKD POLB POLR1F POLR1H POLR2B POLR2E POLR2L POMP POR PPA1 PPIA PPM1B PPP1CA PPP1CB PPP1R10 PPP1R14B PPP1R15A PPP2CA PPP2R2D PPP3R1 PPP4C PPP4R3B PRDX1 PRDX2 PRELID1 PREX1 PRKACA PRKAR1A PRKRIP1 PROK2 PRP4K PRR13 PRRC2C PRRG4 PRXL2C PSAP PSENEN PSMA1 PSMA2 PSMA3 PSMA4 PSMA5 PSMA7 PSMB2 PSMB3 PSMB5 PSMB6 PSMB8 PSMB9 PSMC6 PSMD4 PSME1 PSME3IP1 PSTPIP2 PTBP3 PTEN PTGES2 PTGES3 PTMA PTP4A1 PTP4A2 PTPRC PTS PTTG1IP PUF60 PXN PYCR2 QARS1 QPCT R3HDM4 RAB10 RAB1B RAB31 RAB3D RAB5C RAB5IF RABAC1 RACK1 RAD21 RAD23A RAN RANBP2 RAP1A RARS1 RASAL2 RASGEF1B RASSF4 RBFOX2 RBIS RBM12 RBM25 RBM26 RBM27 RBM3 RBM39 RBM7 RBPJ RBX1 RDH11 RECQL REEP5 RELA RELCH RELL1 REPIN1 RESF1 REX1BD RGS18 RGS2 RIF1 RIGI RILPL2 RIN3 RIOK3 RIPOR2 RLF RLIM RNASE2 RNASEH2C RNASET2 RNF125 RNF130 RNF144B RNF149 RNF166 RNF181 RNF213 RNF7 RNPEP RNPS1 RO60 ROCK1 ROGDI ROMO1 RPL11 RPL12 RPL13A RPL15 RPL19 RPL21 RPL22 RPL23 RPL24 RPL26 RPL27 RPL27A RPL28 RPL29 RPL3 RPL30 RPL31 RPL32 RPL34 RPL35A RPL37 RPL37A RPL38 RPL39 RPL5 RPL6 RPL7 RPL7A RPL7L1 RPL9 RPLP2 RPS10 RPS11 RPS12 RPS13 RPS14 RPS15 RPS15A RPS16 RPS17 RPS18 RPS2 RPS20 RPS21 RPS23 RPS24 RPS25 RPS26 RPS27A RPS27L RPS28 RPS29 RPS3 RPS3A RPS4X RPS4Y1 RPS5 RPS6KB1 RPS7 RPS8 RPSA RSAD2 RSL1D1 RTF2 RUNX3 S100A10 S100A11 S100A12 S100A4 S100A6 S100A8 S100A9 S1PR3 SACM1L SAMD4A SAMD9 SAMD9L SAMHD1 SAMSN1 SARAF SARS1 SATB1 SBDS SBF2 SCAF11 SCAMP3 SCARB2 SCIMP SCLT1 SCO2 SDCCAG8 SDF4 SDHA SDHAF2 SDHD SEC11A SEC61B SECTM1 SELENOF SELENOH SELENOK SELL SEM1 SEMA4A SENP7 SEPHS2 SEPTIN2 SEPTIN6 SEPTIN7 SEPTIN9 SERINC1 SERPINA1 SERPINB9 SERPING1 SERTAD3 SET SETX SF3B1 SF3B2 SF3B4 SH2D3C SH3BGRL3 SH3BP1 SHC1 SHFL SHKBP1 SHLD2 SHTN1 SIGLEC10 SIPA1 SIRAL2 SIRPB1 SIRT2 SKAP2 SLA SLAMF7 SLC11A1 SLC24A4 SLC25A3 SLC25A5 SLC25A6 SLC27A4 SLC2A3 SLC2A6 SLC30A1 SLC35E1 SLC35F1 SLC35F6 SLC39A1 SLC3A2 SLC43A2 SLC43A3 SLC44A2 SLC66A2 SLC66A3 SLCO3A1 SLFN11 SLFN12 SLFN5 SLIRP SLK SLU7 SMAP2 SMARCC2 SMC3 SMCO4 SMG1 SMIM15 SMIM26 SMIM30 SMIM7 SMU1 SNAP23 SNRNP27 SNRPD3 SNRPE SNRPF SNRPG SNX10 SNX20 SNX27 SOD2 SORT1 SOX4 SP1 SPATA13 SPCS2 SPECC1 SPG11 SPI1 SPINT2 SPN SPOPL SPTSSA SQOR SRP54 SRPK2 SRSF1 SRSF3 SRSF6 SRSF7 SSB SSBP1 SSBP4 SSH2 SSR3 ST3GAL5 STAG1 STAG2 STAT1 STAT2 STEAP1B STEAP4 STING1 STIP1 STK10 STK17B STK38 STOM STRAP STUB1 STX10 STX11 STX16 SUCLG1 SUMO2 SUMO3 SUPT16H SUPT4H1 SUPT5H SYAP1 SYNCRIP SYNE3 SYNGR2 SYNRG SYS1 TAF15 TAF7 TAF9 TAGLN2 TALDO1 TAOK1 TAP1 TAP2 TARDBP TARS1 TASOR TASOR2 TBC1D10C TBXAS1 TCF25 TCIRG1 TENT2 TENT4B TENT5A TEP1 TEX14 TEX261 TFEC TGFB1 TGFBI TGIF2 THAP5 THEMIS2 THOC2 THOC7 TIA1 TIFA TIGAR TIMM8B TIMMDC1 TINCR TIPE2 TK2 TKT TLE5 TLR1 TLR4 TLR6 TLR7 TLR8 TMA7 TMBIM4 TMBIM6 TMCO1 TMED10 TMED7 TMEM131 TMEM141 TMEM14B TMEM160 TMEM167A TMEM170A TMEM176A TMEM176B TMEM205 TMEM208 TMEM256 TMEM33 TMEM43 TMEM60 TMEM71 TMEM91 TMOD3 TMPO TMSB10 TMSB4X TMT1A TMX2 TNFAIP3 TNFAIP8 TNFRSF1A TNFRSF1B TNFSF10 TNFSF12 TNFSF13B TOB1 TOM1 TOP1 TOP2B TPGS1 TPI1 TPM3 TPM4 TPP1 TPT1 TRABD TRABD2A TRAF7 TRAPPC1 TRAPPC6A TREM1 TRIM21 TRIM22 TRIM38 TRIM56 TRIM69 TRIM8 TRIP12 TRPC4AP TSC22D3 TSNAX TSPYL2 TSTD1 TTC14 TUBA4A TUBB TUBB4B TUFM TUT4 TUT7 TWF2 TXNDC12 TXNDC17 TXNIP TXNRD1 TYMP UBA52 UBALD2 UBE2D3 UBE2E2 UBE2E3 UBE2F UBE2L6 UBE2N UBE2R2 UBE2S UBE2W UBE3C UBL5 UCHL3 UIMC1 UNC119 UQCR11 UQCRB UQCRFS1 UQCRH UQCRHL USF2 USO1 USP1 USP10 USP16 USP8 UTP11 UTP3 UTP6 UXT VAMP2 VAMP3 VAMP5 VAMP8 VBP1 VCAN VCL VCPIP1 VDAC1 VDAC2 VEGFA VKORC1 VMA12 VOPP1 VPS13C VPS35 VPS37B VPS4B VSIR WARS1 WASHC4 WBP11 WDFY1 WDPCP WDR11 WDR45 WDR45B WDR83OS WNK1 WSB1 XAF1 XBP1 XPO1 XPO6 XRN1 YARS1 YBX1 YBX3 YIF1B YIPF4 YPEL3 YWHAG YWHAQ YY1 ZBED1 ZBED11 ZC3H13 ZDHHC1 ZEB2 ZFP36 ZFP36L1 ZFP91 ZHX1 ZKSCAN1 ZMAT2 ZMYM4 ZMYM6 ZNF106 ZNF217 ZNF281 ZNF350 ZNF37A ZNF467 ZNF511 ZNF581 ZNF652 ZNF655 ZNF770 ZNF90 ZNRD2 ZRSR2 ZXDC ZYX

Column: 42003_2024_7289_MOESM4_ESM.xlsx-Fig_8c_1_xls-names
Genes (428): ABRACL ACP5 ACTG1 AFF3 AGPAT5 AHNAK AIM2 ANKRD13A ANP32E ANXA2 ANXA4 ANXA7 AP2S1 AP3B1 APBB1IP APLP2 APPL1 AQP3 ARF4 ARHGAP25 ARID3A ARL14EP ARL6IP5 ARMH1 ARPC1B ARPC2 ARPC5 ARPC5L ATP1A1 ATP2B1 ATP6V0E1 B2M BACH2 BANK1 BCAS4 BCL2 BCL2A1 BCL7A BEND5 BLK BLOC1S2 BPTF BTG1 BTG2 BTLA BTN3A1 C1orf162 CALHM6 CALM1 CALM2 CAMK2D CAPG CAPN2 CAPNS1 CAPZB CASP8 CAST CCDC141 CCDC32 CCDC50 CCNG2 CCR7 CD1C CD200 CD22 CD24 CD27 CD38 CD55 CD58 CD69 CD72 CD82 CD83 CD84 CD86 CD99 CDC42EP3 CDCA7L CFLAR CHI3L2 CHMP4B CIB1 CLEC2B CLEC2D CLIC1 CLMB CLPTM1L CMTM6 CNPY3 COCH COL19A1 COMMD6 CORO1B COTL1 COX14 CPNE5 CRIP2 CSGALNACT1 CTSC CTSH CXCL8 CXCR4 CYB561A3 CYB5A DAAM1 DAPP1 DBI DDX24 DEK DERL3 DGKD DNAJC3 DOCK10 DUSP1 DUSP2 DYNLL1 EAF2 EEA1 EEF1B2 EEF2 EGR1 ELL2 ELOF1 EMP3 ERLEC1 EVI2B EZR FAM107B FAS FCER2 FCGR2B FCGR3B FCRL1 FCRL2 FGL2 FKBP11 FKBP2 FLNA FNBP1 FOS G0S2 GABARAPL2 GADD45B GAPDH GBP4 GOLGA8A GPR160 GPR183 GPX4 GRN GSTK1 GYPC H1-10 HCK HDLBP HIGD2A HIPK2 HLA-A HLA-B HLA-C HLA-DOA HLA-DPA1 HLA-DQA2 HLA-F HM13 HMCES HMGN3 HSH2D HSP90B1 HSPA5 HSPA8 HSPB1 HVCN1 HYCC1 ICAM2 ID3 IER2 IER5 IFT57 IL10RA IL4R IRAG2 ISCU ISG20 ITGB1 ITGB7 ITM2B ITM2C JCHAIN JPT1 JUN KDELR2 KLF10 KLF6 KLK1 KMO KYNU LAIR1 LAMTOR5 LDHB LGALS1 LGALS9 LMAN1 LMAN2 LMO4 LSP1 LTA4H LTB LY6E LY96 LYPLAL1 LYST MACF1 MAN1A1 MANF MAP4K1 MARCKS MDM4 MEF2A MEF2C MOB1A MPEG1 MRPL40 MS4A1 MT2A MYDGF MYL12A MYL12B MZB1 NAAA NCF1 NCF4 NCOA7 NCR3 NEK6 NIBAN3 NICOL1 NIN NLRC5 NSD3 NSMCE1 NSUN5 NT5C3A NUCB2 ODC1 OGFRL1 OPN3 OPTN OSBPL10 OSTC P2RX1 P4HB PAK2 PAX5 PCDH9 PDIA4 PDIA6 PEA15 PFN1 PHACTR1 PHF6 PHTF2 PIKFYVE PIP4K2A PKM PLAC8 PLCG2 PLEK PLEKHA2 PLEKHF2 PLP2 PLPP5 POU2AF1 POU2F2 PPIB PPP1R14A PRCP PRDX4 PREX1 PSMB9 PTGES3 PTP4A2 PTPN1 PTPN18 PYCARD PYHIN1 RAB31 RAD17 RBBP6 RBM3 RBM38 RESF1 RHBDF2 RHOH RILPL2 RNASE6 RNASET2 RNF213 RPL14 RPL27A RPLP1 RPN2 RPS14 RPS18 RPS20 RPS29 RRBP1 RUNX3 S100A10 S100A11 S100A4 S100A6 S100A8 S100A9 SAMSN1 SARAF SBDS SCIMP SCRN1 SDF2L1 SEC11C SEC61B SEC61G SEC62 SELENOH SELENOK SELENOW SELL SEMA4B SERP1 SGPP1 SH3BGRL3 SH3BP2 SINHCAF SIPA1L1 SIT1 SLAMF1 SLAMF7 SLC25A6 SLC2A6 SLC50A1 SMAP2 SMARCB1 SND1 SNX22 SNX29 SOD1 SORL1 SP110 SP140 SP140L SPCS2 SPCS3 SPIB SRGN SRRM2 SSPN SSR3 SSR4 ST3GAL5 STAMBPL1 STAP1 STK17A STK17B STMN1 STRBP STT3B SUB1 SYK TAGLN2 TAPT1 TBC1D1 TBC1D9 TBCB TCEA1 TCF4 TCL1A TENT5C TERF2 TES TEX9 TFEC TGOLN2 THRAP3 TKT TLR10 TMED10 TMEM123 TMEM154 TMEM258 TMEM263 TMSB10 TNFRSF13B TNFRSF17 TNFRSF1B TOB2 TOR3A TPI1 TPM3 TRAM1 TRIM69 TRIR TSPAN13 TTN TUBA4A TUBB4B TXNRD1 UBALD2 UBC UBE2I UBE2N UHRF2 USF3 VASP VIM VOPP1 VPREB3 XBP1 YBX3 YWHAH ZBTB1 ZBTB38 ZCCHC7 ZDHHC21 ZFAND6 ZFP36L2 ZNF318
